Paper: PMC5940387
Gene lists read by software from the paper's tables and supplementary files (Rummagene). Names were converted to human gene symbols, whatever the organism studied; row order is not kept.

Column: oncotarget-09-21259-s004.xlsx-Sheet1-Supplementary_Table_3_The_state_scores_of_genes_in_HCC-specific_network
Caption: being positive and 25 down-regulated genes with state scores being negative, for subsequent analysis (**Supplementary Table 3**)
Genes (479): TUBGCP2, CCT3, POLR2G, DNAJC8, ANAPC7, RANGAP1, DHX9, XPO1, HNRNPK, GTF2E2, BRCA1, ZNF207, CUL1, PPM1G, U2AF1, YWHAG, RUVBL2, COL4A1, PSMB2, HNRNPL, DCAF7, AR, CLASP2, CD2BP2, HDGF, PRC1, HDAC1, SF3B5, NCOA6, BUB1B, CBX3, ALYREF, HNRNPF, PSMC1, SF3B6, SNRPA, MRPS12, CDC23, AKT1, ZCCHC13, CREB3L2, CDK2, NEK2, CDK7, SNRPA1, APC2, PSMB7, SNRNP40, ELAVL1, PPAN, KNTC1, SSRP1, ANXA2, SRRM1, SF3B4, PSMA6, PSMD5, FUS, ARF1, BUB3, PCBP2, CDT1, POLR2F, PTTG1, GRB2, PSMC6, LARP4B, HDAC2, NUDT21, PIN1, NSL1, ESR1, HSP90AA1, UBB, TP53, CDKN1B, CASP2, GORASP2, PCBP1, MAPK1, EWSR1, STRADA, RNPS1, POLR2D, IRAK1, PUF60, NUP43, KNCN, EFTUD2, SNRNP70, HGS, MTCH1, LSM2, CALCOCO2, PSMD6, ERBB2, PSMB6, TAX1BP1, CSTF3, MED7, ACBD3, PSMC2, BANF1, PSMD12, HSPA4, ACLY, CALM1, SNX27, ANAPC10, PSMB3, DENND5A, SNRPF, POLR3C, PSME3, PSMD14, PTBP1, HNRNPUL1, PPP1CA, PPP1CC, CCDC85B, PTK2, EIF6, KPNA4, TBP, PSMD4, SNRNP200, SH3KBP1, ANGEL2, HSPD1, TMCO1, LAMC1, SF3A3, SP1, PRPF19, PPARGC1A, PSMA2, PSMB11, GBA1, CSE1L, POLR2A, DDX39A, NUP37, NEU1, CENPA, YWHAQ, METTL13, SART3, RBM5, VPS72, AP3B1, CCDC97, APC, NDRG3, ANAPC4, PRPF40A, HNRNPD, INTS4, SMN1, HNRNPU, INS, ZYX, COPB1, PYCR2, DNAJB11, NCBP1, SF3A2, SNRPD2, EP300, NELFCD, NUP133, NPLOC4, SMG7, PRPF3, CDC25A, PRCC, ERCC3, NUSAP1, E2F1, CSNK1D, CCNA2, PCF11, SUMO1, AXIN1, MRPL58, PSMD8, CENPU, TUBA1B, VHL, RALA, SNRPB, FLOT1, ZW10, RNF34, AURKB, GTPBP4, PLK1, PRPF6, NINL, SKP1, ASPM, CNTN2, DYNC1H1, EGFR, NOP56, NDE1, DPF2, PTCD1, PEA15, POLR3B, CENPC, CSTF2, CFL1, UPF3B, DDX23, NCBP2, SCNM1, MRPS10, ANAPC11, VIPR1, SHC1, HNRNPC, PCNA, PRR14L, SKA1, SGO2, DSN1, APBB1, PPP2CA, PSMD13, PSMF1, YTHDF1, EPRS1, CAPNS1, PRKDC, RELA, CCND1, HNRNPA0, CPSF3, SRRM2, CNBP, NEDD8, SUPT16H, CDC6, DCTN2, PSMC5, SF3B2, PSMB10, PSMA7, CEP350, WDR70, CLASP1, CBL, PABPN1, GLTP, GTF2H1, SLC25A39, ZBTB9, SF3B3, ANAPC1, ANAPC2, FEN1, SMAD4, NUP107, ACTN1, RBM8A, CDKN1A, PSMA5, TOP2A, PSMC4, PTPN1, HNRNPM, PSMB4, ZC3HC1, NUP62, AGO1, CCNB2, SF3B1, LSM3, GTF3C2, ITGB1, CTNNA1, HNRNPR, CETP, UBA52, LARS1, DROSHA, CKAP4, PSMB5, STIP1, TAF4, RFXANK, SUMO4, SGO1, MPZL1, SNRPB2, MACROH2A1, XRCC5, SNRPN, SMARCAD1, POLR2B, CCNB1, SMARCD1, PRPF8, WDR77, SRC, HIF1A, SUMO2, NUP160, PARP1, SF3A1, HNRNPA2B1, NME1, UBE2E1, PTH1R, HAMP, CDH1, MCM3, CSTF1, RUVBL1, PSMD10, SCAMP3, NCAPG, MEPCE, BUB1, CLP1, DHX38, TOP2B, CCNH, HDAC5, CDCA5, MAPRE1, PSME4, MCM7, HIPK2, GTF2F2, KPNB1, IGF1, PSMD2, VEGFA, TERF2, PLOD3, TERF1, POU2F1, PSME1, MFAP1, RFX5, CHTOP, DEDD, BTRC, POLR2E, CDC20, FCN2, PSMB1, RBX1, PSMD1, PODXL, YWHAZ, U2AF2, FRMD8, CDCA8, FZR1, CDC5L, UBE2C, USP39, KIF18A, UBE2I, CDC26, EXOSC1, RPA1, NONO, SKP2, UBC, PSMD7, SMAD2, FYN, PHF5A, SIRT7, POLR2H, SNRPG, TUBG1, RB1, AGO2, SMAD3, SNU13, WBP4, NFX1, BIRC5, SMARCA4, THY1, NUP85, FBXO25, MNAT1, SWAP70, UCHL5, CPSF1, PSMD11, BLM, PSMC3, MED20, BOLA2, HDAC3, SNW1, ILK, MIS12, SNRPD3, CDC40, RNGTT, ITGB3, CKAP5, RAE1, AATF, H3-3A, NUP153, PSMA1, ELOC, CEP43, USP3, MYC, AHCTF1, HNRNPA1, DKC1, XRCC6, POLR1C, NFKB1, SF1, EIF2B4, REPIN1, COPA, GTF2F1, SMC1A, CDKN2A, APH1A, TCEA1, MCRS1, CDK9, C1orf35, HSP90AB1, TXNL4A, PAFAH1B1, POLR2C, XPNPEP1, YBX1, POT1, PSMA8, CCAR1, GTF2E1, PSMA3, CREBBP, TBL1XR1, CDC16, SMARCC1, CPSF2, ABCF1, ERCC2, SAE1, PSMD9, PSMD3, SUPT5H, CENPE, TUBA1A, RAN, PPP2R1A, AURKA, TADA2A, CDK4, NDEL1, FCN3, TUBGCP3, APP, PSMA4, NUP205, CS, TAF10, ANAPC5, POLR2I, POLR2L, SNRPC, HSPB1, PRPF4

Column: oncotarget-09-21259-s005.xlsx-genes-Supplementary_Table_4_104_initial_cross-talk_genes_and_their_enriched_pathways
Caption: two pathways, which we considered as cross-talk genes and were used for subsequent analysis (**Supplementary Table 4**)
Genes (104): HIF1A, PLK1, PPP2CA, POLR2G, CCNA2, ITGB1, CCNB2, POLR2B, HSP90AB1, SP1, CDK2, POLR3C, SKP1, CDC20, ANAPC2, ERBB2, SMAD2, COL4A1, ANAPC11, CREBBP, CREB3L2, CDC23, INS, BTRC, E2F1, AKT1, SMAD4, PCNA, POLR2C, YWHAZ, HDAC1, AXIN1, POLR2D, NFKB1, ANAPC10, POLR2L, PRKDC, TAF4, PPP2R1A, POLR2H, POLR2I, FZR1, CDKN2A, SMC1A, IGF1, TP53, CDK7, CDC25A, RALA, PTTG1, EP300, VEGFA, YWHAG, HSP90AA1, MAPK1, CBL, APC, APC2, ANAPC5, PTK2, ELOC, BUB1, POLR2A, VHL, GRB2, ILK, ANAPC1, CUL1, SRC, RBX1, YWHAQ, AR, GTF2H1, EGFR, PPP1CC, BIRC5, POLR1C, PPP1CA, CDC26, CTNNA1, FYN, ANAPC4, HDAC2, CDK4, CCNH, SKP2, SHC1, TBP, PRPF19, CDC16, CCNB1, SMAD3, CDH1, MYC, CDKN1A, RELA, LAMC1, RB1, CDKN1B, POLR2F, POLR3B, ANAPC7, CCND1, ACTN1

Column: oncotarget-09-21259-s002.xlsx-down-regulated-Supplementary_Table_1_Differentially_expressed_genes
Caption: differentially expressed genes, consisting of 219 up-regulated genes and 30 down-regulated genes (Figure 1A, **Supplementary Table 1**)
Genes (27): COLEC10, CLEC4G, FCN3, ECM1, LCAT, SRD5A2, MT1H, PAMR1, MT1F, TTC36, ADGRG7, CHST4, HAMP, VIPR1, MT1G, NAT2, CYP1A2, CETP, CNDP1, DBH, FCN2, CLEC1B, IGFALS, MT1M, APOF, MT1A, PTH1R

Column: oncotarget-09-21259-s002.xlsx-up-regulated-PSMB3
Caption: differentially expressed genes, consisting of 219 up-regulated genes and 30 down-regulated genes (Figure 1A, **Supplementary Table 1**)
Genes (195): COPA, CBX3, GPC3, DCTN2, GLTP, SWAP70, EXOSC1, ACLY, DPF2, ZNF207, THY1, ENTREP3, ANAPC5, KPNB1, SLC25A39, HGS, MANBAL, VPS72, NCOA6, POGK, NAXE, GTPBP4, ANXA2, NUSAP1, CD2BP2, POLR3C, NEU1, SLC35A2, CS, LAMC1, ASPM, STIP1, SMARCD1, UBE2I, PYCR2, SCAMP3, TMCO1, NDRG3, CCNB2, MED20, RNF34, APH1A, DNAJB11, PSMD4, LARP4B, TOP2A, XPNPEP1, PPM1G, CFL1, PTCD1, PSMB4, DPH2, ABCF1, MRPS12, ANGEL2, ZBTB9, NUP205, PHF5A, ILK, MTCH1, SLC39A1, NUP107, RIC8A, DKC1, SARNP, BUB3, FLOT1, PTPN1, HSP90AB1, SHC1, ZBTB22, SLC26A6, MPZL1, DCAF7, AP3B1, LSM2, FLAD1, SPATS2, CDK4, NABP2, PRPF3, ISG20L2, TOMM40L, COMMD4, NAA10, EFTUD2, GBA1, SCNM1, PRC1, SLC41A3, CASP2, REPIN1, U2AF2, COL4A1, CAPNS1, SNRPD2, FAM20B, MCM7, CDC20, UBE2C, CKAP5, B4GALT3, LGTN, CD34, SMG7, SUPT16H, BOLA2, ATP6V1F, ARF1, GORASP2, USP39, ACBD3, DEDD, DROSHA, HSPB1, AKR1C3, HNRNPR, YTHDF1, TMEM101, ZYX, SNRPB, SNX27, PRCC, CEP350, CREB3L2, METTL13, NCAPG, SAE1, EIF6, CKAP4, SF3B2, PLVAP, NOL11, SNRPC, USP3, PEA15, DYNC1H1, MRPS10, CCDC97, PSME3, SF3B4, EIF2B4, PIGC, CCT3, MCM3, NUP62, DDX39A, COMMD5, CTNNA1, CAP2, ZC3HC1, POLR2G, CDCA5, PARP1, NPLOC4, PODXL, POLR2H, FEN1, MCRS1, PLOD3, CPSF3, INTS4, NIPA2, RPP21, MTIF2, TAF10, RFXANK, GTF3C2, FRMD8, PTK2, CSE1L, KPNA4, RFX5, LARS1, AATF, NONO, EPRS1, NME1, CCDC34, TOMM40, WDR70, TUBG1, STRADA, TUBA1B, DPAGT1, COG2, TUBA1A, DENND5A, MACROH2A1, UBE2Z, PUF60, PTTG1, RALA, IRAK1, TAX1BP1

Column: oncotarget-09-21259-s006.xlsx-Model_genes-Supplementary_Table_5_45_cross-talk_genes_in_our_model_and_their_enriched_pathways
Caption: expressed genes. All these 45 cross-talk model genes were found closely related to cancer (**Supplementary Table 5**)
Genes (30): NFKB1, ERBB2, AXIN1, ANAPC1, SKP2, CDK7, ELOC, CUL1, ANAPC11, YWHAZ, PPP2CA, EGFR, POLR2B, CREBBP, ANAPC4, CDKN2A, YWHAQ, CDC16, POLR2F, TAF4, SMAD4, RBX1, POLR1C, TBP, HDAC2, MAPK1, SMAD2, POLR2I, CDK2, CCNH
